Paper: PMC8748440
Source: Rummagene, which extracts columns of genes from supplementary tables. Genes are given as human symbols even where the study used another organism, and not in the table's order.

Column: 41598_2021_Article_4212.nxml--Unnamed_0
Caption: of 7 out of 13 hub genes contained in Module 1 (ISG15, IFI6, IFI44, RSAD**2**)  Univariable Cox regression for individual hub genesISG15IFI6IFI44LIFI44IFIT1OAS3XAF1TRIM25CMPK2RSAD2EIF2AK2USP18HERC6
Genes (13): OAS3, XAF1, IFI44, USP18, IFI44L, EIF2AK2, HERC6, CMPK2, IFI6, RSAD2, IFIT1, ISG15, TRIM25
